Paper: PMC11590479
Source: Rummagene, which extracts columns of genes from supplementary tables. Genes are given as human symbols even where the study used another organism, and not in the table's order.

Column: 40170_2024_Article_365.nxml-Table_2-Gene_symbol
Genes (10): SLC7A5 GAPDH SLC1A5 AFMID IDO1 PVR AHR ICOSLG TNFRSF14 CD274
